Gene lists read by software from the paper's tables and supplementary files (Rummagene). Names were converted to human gene symbols, whatever the organism studied; row order is not kept.

Genes (193): SLC22A23, IL12A, TINAGL1, C8orf58, PLK2, SLC7A2, HK2, KCNB1, TENT5B, IL7R, GADD45A, VSIR, FOXF2, UAP1, CDR2, FST, CAV1, PCDH7, LIF, IRX2, CYTH3, BMP4, TMEM158, PTTG1IP, NUAK2, PDGFC, CCN2, ROR1, ARHGAP23, ANXA3, OLR1, TEAD4, PRICKLE1, NABP1, COL8A1, EFEMP1, KRT16, FHDC1, EPHA2, RNF144B, IL1A, FGF2, KRTAP2-1, KRT34, COL12A1, YRDC, SERPINB7, RGCC, C1orf116, SYBU, TUFT1, RND3, TGFB2, GRAMD2B, CCBE1, PRAG1, SERTAD4, CXCL8, GPRC5A, DOCK8, PDGFB, BASP1, ETS1, IVNS1ABP, ANKRD1, RRS1, RIMKLB, ANXA8, RAB11FIP1, HES2, UGCG, PREP, ABL2, CHIC2, FAM167A, OGFRL1, STARD13, KIAA0040, PTGER4, SGK1, CYP4F11, CPA4, B4GALT4, BCL2L1, PHACTR3, DUSP5, DSEL, BDNF, ITGB2, YTHDC1, PRR5, OTUD1, MRPL33, DNAJB6, GCNT1, PTGS2, DLL1, PAIP2, CCND1, C10orf67, FAT4, THBS1, BTBD3, KRT14, NAV3, IGF2BP2, KCTD12, KPRP, SERPINB13, RBBP8, AJUBA, CRIM1, CEMIP2, NXN, NGF, SUSD2, IRS2, DUSP14, ANXA8L1, NLRP3, F3, LHFPL6, LIMCH1, KLHL29, TES, LATS2, FSTL1, ADAMTS1, IL1R2, PSG4, TNFAIP3, RAB32, IRS1, S1PR1, SERPINB2, CCN1, PROSER2, TMEM40, RBMS2, NDST1, HPS5, PRR16, TRIML2, PLAC8, MATN3, PHLDA1, TGIF1, MRTFA, GADD45B, EPGN, HRK, TGFBR2, TTLL1, SCHIP1, ARL15, CITED2, PALS1, CTNNAL1, PLOD2, RIN2, IL6, HEG1, PHLDB2, DAPK1, PI3, FJX1, CHST7, NOCT, WWC1, EPSTI1, GJA5, ADM, CDV3, SCEL, DKK1, ENC1, SVEP1, LFNG, PVR, DAW1, IGFL1, ADRB2, ZNF488, GCNT3, SNX24, EDN1, CAV2, PPP2R2B, PTPN13, NEDD4L, TPM1, SERPINB3, PSG7
Column: ncomms10186-s2.xlsx-Supplementary_Data_1-Unnamed_1
Caption: Supplementary Data 1List of YAP induced target genes described in Figure 1b List of 226 genes whose expressions were significantly (p0.01) in control MCF-10A ERT2. Average fold change and corresponding p values are listed for both control and experimental sets

Paper: PMC4703869
